Paper: PMC6511521
Gene lists read by software from the paper's tables and supplementary files (Rummagene). Names were converted to human gene symbols, whatever the organism studied; row order is not kept.

Column: expanim-68-233.nxml--Unnamed_0
Caption: for 30 s, and 72°C for 30 s. The primers used are shown in **Table 1**  Primer sequences used in quantitative RT-PCRIL2RGCCL19CCL21CXCL13ACTB
Genes (5): ACTB CCL19 CCL21 CXCL13 IL2RG
